Paper: PMC7346585
Source: Rummagene, which extracts columns of genes from supplementary tables. Genes are given as human symbols even where the study used another organism, and not in the table's order.

Column: Table_S1._the_differentially_expressed_genes..xls-diff-Gene
Caption: Supplemental Material, Table_S1._the_differentially_expressed_genes. - Identification of Key Genes and Pathways Associated With Irradiation in Breast Cancer Tissue and Breast Cancer Cell Lines  Click here for additional data file
Genes (76): ADM AQP9 ARRDC3 ATF3 C11orf96 C1QC C1orf162 CA12 CCL2 CD209 CD300E CD4 CDKN1A CEBPB CLCA2 CLDN11 COL17A1 CXCL1 CXCL12 CXCL2 DDIT4 DEFB1 DEPP1 EDA2R EFEMP1 EGR1 EGR3 F13A1 FCGR2A FDCSP FDXR FGL2 FOLR2 FOS FPR1 GDF15 GEM GFPT2 GPC3 GPR183 HCLS1 HMOX1 HSD11B2 IFI16 IRX1 KCNAB2 KRT15 KRT5 LPL LYVE1 MAMDC2 MCL1 MEDAG MS4A4A MS4A6A NAMPT NR4A1 PAPPA PDK4 PLA2G2A PLPP3 PTGFR PTX3 RASD1 RSPO3 S1PR1 SCUBE2 SDC3 SESN1 SGK1 SRPX TMT1A TRIAP1 TRIM22 TWIST2 ZFP36
